Paper: PMC2823689
Source: Rummagene, which extracts columns of genes from supplementary tables. Genes are given as human symbols even where the study used another organism, and not in the table's order.

Column: 1471-2164-11-37-S3.XLS-Sheet_1_-_Table_1-Unnamed_52
Caption: of evolutionary significance. In addition to Syt genes, I set out to gather Esyt, Rph**3**  Additional file 3Comprehensive information about the vertebrate genes in this collection. This spreadsheet file (Vertebrates.xls) contains full details of each gene identified in the vertebrate genomes in this collection  Click here for file
Genes (17): SYT14 SYT17 SYT10 RPH3A RPH3AL ESYT2 SYT1 ESYT3 DOC2B SYT16 SYT13 SYT12 SYT6 SYT4 SYT11 SYT8 SYT15

Column: 1471-2164-11-37-S3.XLS-Sheet_1_-_Table_1-Unnamed_87
Genes (24): SYT12 SYT14 RPH3AL SYT3 SYT17 SYT2 ESYT1 ESYT2 DOC2A SYT7 SYT1 SYT4 ESYT3 SYT8 SYT9 RPH3A SYT16 SYT11 SYT6 SYT13 SYT10 DOC2B SYT5 SYT15
